Paper: PMC11422077
Gene lists read by software from the paper's tables and supplementary files (Rummagene). Names were converted to human gene symbols, whatever the organism studied; row order is not kept.

Column: fmed-11-1417983.nxml-Table_2-Name
Genes (7): AIF1 CD163 GAPDH GRN HSPA5 TREM1 TREM2

Column: Data_Sheet_1.CSV--Gene_Symbol
Genes (770): ABCA9 ABCF1 ABHD1 ACE ACLY ACSS1 ACYP2 ADA ADA2 ADAM8 ADIPOQ ADIPOR1 ADIPOR2 ADM2 AGER AGO1 AGPAT4 AHNAK2 AHR AIF1 AK4 AKR1B1 AKR1E2 AKT1 AKT2 ALAD ALDOA ALDOC ALOX15 ALOX5 ANG ANKRD37 ANLN ANXA1 ANXA2 APOBEC3A APOC1 APOE AR ARFGEF3 ARG1 ARSB ARSK ASF1A ASPNAT ATF3 ATG4D ATP5F1A ATP6V0D2 ATP6V0E2 ATXN2 AXL AZGP1 B2M BACH1 BCKDHB BCL2 BCL6 BDNF BECN1 BLOC1S6 BMP4 BNIP3 BST1 BST2 BTK C1QA C1QB C1QC C1QTNF12 C3 C5AR1 C5orf34 CADM1 CALM2 CALML5 CAP1 CAPN5 CARD9 CASP1 CASP14 CASP8 CAT CBLB CBX6 CCL11 CCL17 CCL18 CCL2 CCL20 CCL22 CCL3 CCL5 CCR2 CCR7 CD14 CD163 CD200 CD200R1 CD209 CD24 CD274 CD276 CD300C CD300LD CD4 CD44 CD59 CD5L CD74 CD86 CDC42 CDK6 CEBPD CETP CFH CHI3L1 CHIA CHIT1 CHRFAM7A CHTOP CLBA1 CLIC3 CMKLR1 CMTM6 CNR1 CNR2 CNRIP1 COL1A1 COL20A1 COLEC12 COMT COPS2 COPS3 COPS4 COPS5 COPS6 COPS7A COPS8 CPEB3 CPSF2 CREB1 CREBBP CRIM1 CRIPT CRP CSF1 CSF1R CSF2 CSTA CTHRC1 CTNNB1 CTSC CTSK CTSS CX3CR1 CXCL10 CXCL11 CXCL12 CXCL13 CXCL14 CXCL16 CXCL8 CXCR4 CXCR6 CYP1A1 CYP2A6 CYTIP DCD DCLK1 DDIT3 DDX17 DDX39A DEFB103B DGCR8 DHX15 DHX30 DHX9 DIDO1 DLST DNMT1 DNMT3A DRD2 DROSHA DSC1 DST DUSP1 DUSP3 DYNLT1 ECT2 EDN1 EEF1AKMT3 EEF2 EFHD2 EGLN3 EIF2AK4 EIF4A1 EIF4A3 EIF4B EIF4ENIF1 EMC1 EMILIN1 ENG ENO1 ENO2 EP300 EPSTI1 EREG ERN1 ERO1A ESRP1 EZH2 F10 F2 F7 FABP4 FAM124A FAM135A FAM177A1 FAM199X FAM241A FBLIM1 FCGBP FGD2 FGF20 FGL2 FILIP1L FLG2 FLRT2 FLT1 FNDC5 FOLR2 FOXO1 FPR2 GALNT11 GAR1 GASK1B GATA3 GATM GCC1 GDA GDF15 GJA1 GLO1 GNB4 GPBAR1 GPR132 GPR137B GPR55 GPRC5B GPS1 GRB10 GRK2 GRN GSK3B GSTM2 H2AC12 H2AC21 H2AC6 H2AZ1 H2BC1 H2BC10 H2BC11 H2BC12 H2BC12L H2BC13 H2BC14 H2BC15 H2BC17 H2BC18 H2BC21 H2BC26 H2BC3 H2BC4 H2BC5 H2BC6 H2BC7 H2BC8 H2BC9 H3-3A H3-3B H3C1 H3C10 H3C11 H3C12 H3C13 H3C14 H3C15 H3C2 H3C3 H3C4 H3C6 H3C7 H3C8 H4C1 H4C11 H4C12 H4C13 H4C14 H4C15 H4C16 H4C2 H4C3 H4C4 H4C5 H4C6 H4C8 H4C9 HAUS2 HAVCR2 HBA1 HBA2 HBD HDAC3 HDAC6 HDAC9 HDDC3 HHLA2 HIF1A HILPDA HLA-A HLA-B HLA-DQA1 HMGA2 HMGB1 HMGN2 HMGN3 HMOX1 HNRNPA2B1 HNRNPAB HNRNPC HNRNPF HNRNPH1 HNRNPM HNRNPR HNRNPU HPSE HRG HS6ST1 HSD11B1 HSPA1A HSPA1B HSPA5 HTR2B HTR7 ID3 IDO1 IFIH1 IFNG IGF2BP2 IGF2R IGFBP2 IKZF1 IL10 IL12A IL13 IL16 IL17D IL18BP IL1B IL1R1 IL21 IL23A IL25 IL26 IL2RG IL32 IL33 IL34 IL37 IL4 IL4I1 IL4R IL5 IL6 IL6R IL6ST ILF2 ILF3 IMPDH2 IRF1 IRF3 IRF4 IRF5 IRGM IRS2 ISG15 ITGAM ITGB3 JAG1 JAK3 JMJD1C JUN KARS1 KAT2B KAT5 KCNJ10 KCNN4 KDM1A KDM6B KL KLF4 KLF6 KPLCE KRAS KRT17 KRT33A KRT33B KRT35 KRT36 KRT77 KRT82 KRT83 KRT85 LAIR1 LAMA3 LATS2 LBP LCN10 LCN2 LCORL LDHA LEP LGALS1 LGALS12 LGALS3 LGMN LIN7C LMNB1 LONP1 LOXL2 LPAR1 LPAR3 LPCAT3 LRIG1 LRRC27 LUM LYPLAL1 M6PR MAF MAFB MAGEB2 MANF MAPK7 MARCKSL1 MARCO MCCC2 MCOLN3 MCTS1 MDM2 MERTK METTL3 MFGE8 MFHAS1 MGST2 MLEC MMD MMP28 MMP8 MORC2 MRC1 MSR1 MST1R MTDH MTOR MUC1 MYO1F N4BP1 NAMPT NCOA4 NECAB3 NEDD4 NEDD4L NEU1 NFKB1 NHERF1 NINJ1 NLRP12 NLRP3 NLRP7 NME1 NOD2 NODAL NOP56 NOS1 NOS2 NOX1 NOX4 NPM1 NR1D1 NR4A1 NR4A2 NR4A3 NR5A2 NRCAM NRIP1 NT5E NTRK2 NUS1 OCEL1 OCSTAMP ODC1 OGFRL1 OIT3 OLR1 OTUD5 P2RY13 PADI4 PAK1 PAK2 PAK5 PAQR3 PARP1 PCCA PCCB PCSK9 PDCD1 PDPN PDXDC1 PEBP1 PELI1 PGAM2 PGF PIANP PIK3AP1 PIK3CA PIK3CB PIK3CG PIK3R1 PINK1 PJA2 PKDCC PKM PKN2 PLA2G4C PLA2G5 PLAAT3 PLBD1 PLEKHO1 PLG PLGRKT PLXDC2 POU1F1 POU5F1 PPARG PPIB PPP1CA PPP1CB PPP1CC PPP2R5C PRDX2 PRKAA1 PRKAB1 PRKCA PRKCB PRKCZ PRKD3 PROCR PSPC1 PTEN PTGER2 PTGER3 PTGES2 PTGS2 PTK2B PTMA PTPN2 PTPN22 PTPN6 PTPRO PTX3 PXDN PYCR1 QRICH1 RAB10 RAB37 RAC1 RACK1 RAPSN RARRES2 RASAL2 RBM17 RCBTB2 RCN1 REG4 RFX3 RGCC RGS12 RIMBP2 RNASET2 RO60 RORA RPGRIP1 RPL10 RPL11 RPL13 RPL14 RPL17 RPL18 RPL18A RPL19 RPL21 RPL23A RPL24 RPL26 RPL28 RPL29 RPL3 RPL34 RPL35 RPL35A RPL36 RPL37A RPL5 RPL6 RPL7 RPL7A RPL9 RPLP0 RPLP2 RPS19 RPS3 RPS3A RPS6 RPS6KB1 RPS7 RPS8 RPSA RPTOR RRAS2 S100A7 S100A8 S100A9 SAP30BP SART1 SBSN SCD SCRIB SELENBP1 SEMA4D SERF2 SERPINB2 SERPINE1 SERPINF1 SESN2 SFI1 SFRP1 SFTPC SGMS2 SH2B2 SHH SHPK SIGIRR SIK1 SIK2 SIK3 SIRT1 SIRT2 SIRT4 SIRT5 SIRT6 SLC25A6 SLC2A1 SLC35A1 SLC40A1 SLC7A11 SLC7A7 SLCO2B1 SMAD4 SMURF1 SOAT1 SOCS1 SOCS3 SOD2 SORBS2 SPHK2 SPINT1 SPP1 SRD5A3 SRSF1 SRSF2 SRSF5 SRSF7 STAT1 STAT3 STAT5A STAT6 STUB1 SUB1 SUCNR1 SYK TAFA3 TERF2 TERF2IP TERT TET1 TFB2M TGFB1 TGFB3 TGFBI TGM3 THBS1 THOC5 TICAM1 TIFAB TIPE1 TIRAP TJP2 TLR1 TLR2 TLR3 TLR4 TLR7 TLR9 TM7SF3 TM9SF4 TMEM267 TMSB4X TMT1B TNF TNFAIP3 TNFAIP6 TNFRSF1B TNFSF11 TNFSF4 TNIP1 TOR3A TP53 TRAF3 TRAF6 TREM1 TREM2 TRIB1 TRIM24 TTC3 TUBA1C TUBA3C TUBA3D TUBB TUBB2B TULP4 TWIST1 TXNIP UBA1 UBC UBE2D1 UBE2D2 UCHL1 USP10 USP14 USP18 UTP18 VEGFA VIM VIPR1 VIPR2 VTCN1 WDR82 WNT3A WWTR1 XBP1 XDH YAP1 YBX1 YTHDF2 YWHAQ ZC3H12A ZEB1 ZNF616 ZNF724

Column: Data_Sheet_3.CSV--mRNA
Genes (9): AIF1 C1QB CD14 CD163 GRN HMOX1 HSPA5 TREM1 TREM2

Column: Data_Sheet_3.CSV--TF
Genes (41): ATF4 CEBPA CEBPB CREB1 CTCF EGR1 ELF1 EP300 ERG ETS1 FOS FOSL1 FOSL2 FOXA1 FOXA2 GABPA HNF4A JUN JUND MAX MYC NR3C1 NRF1 POLR2A RAD21 REST RUNX1 SMARCA4 SMARCB1 SMARCC1 SMC3 SPI1 STAG1 STAT3 TAL1 TBP TEAD4 TP53 USF1 USF2 YY1
